Source: Rummagene, which extracts columns of genes from supplementary tables. Genes are given as human symbols even where the study used another organism, and not in the table's order.

Genes (13): CREBBP, CRK, FGFR1, FGFR2, FN1, FOS, HSP90AB1, MAPK9, MFAP4, PTPN6, PTPRU, RPS6KB1, SUFU
Column: 13205_2016_Article_577.nxml--Gene
Caption: isoforms were evaluated with blastp for protein change and details are available as Table ST**2**  List of splice variants selected for validation along with type of variation and protein changeFOSMAPK9FGFR1FGFR2MFAP4HSP90AB1RPS6KB1CREBBPCRKPTPN6PTPRUSUFUFN1

Paper: PMC5143338
